Paper: PMC4455986
Source: Rummagene, which extracts columns of genes from supplementary tables. Genes are given as human symbols even where the study used another organism, and not in the table's order.

Column: 12967_2015_534_MOESM1_ESM.docx-0-Table_S1_Missense_variants_shared_by_affected_individuals_post-filtration_1
Genes (23): ADCY3, AFF4, AMOTL1, ANXA6, APLP2, ATG4C, BUD13, DSG4, EGFL6, GART, GPR3, GTPBP4, HERC1, IFI35, IL12RB2, LRP2, MYH3, PADI3, POU2AF2, SIRT4, SLITRK1, SYNE2, THADA

Column: 12967_2015_534_MOESM1_ESM.docx-1-Table_S2_Rare_variants_MAF_0_1_observed_in_proband_and_genotyped_in_father_to_confirm_paternity_1
Genes (24): AGXT2, AKAP11, BLOC1S2, CCDC74B, CRTAM, DOCK5, DSG3, GALNT16, GCNT3, HERC2, IL11RA, LYAR, MINK1, PDE8A, PRRC2C, PSG11, PSTPIP1, PWP2, RFPL3, RNGTT, TOPBP1, TSPAN9, VWA3A, XPNPEP2
